Source: Rummagene, which extracts columns of genes from supplementary tables. Genes are given as human symbols even where the study used another organism, and not in the table's order.

Genes (5): CDC25A, BCL2, HDAC4, B2M, GSR
Column: molecules-28-04323.nxml--Docking_and_Ligand_Efficiency_Analysis; molecules-28-04323.nxml--Protein; molecules-28-04323.pdf-9-Unnamed_0
Caption: of the binding site were the following coordinates for each of the proteins studied (**Table 6**)  Cartesian coordinates of center grid box for the CDC25A, TNF-α, HDAC4, GSR, mTOR, Bcl-2, B2M and binding site referencesxCDC25ATNF-αHDAC4GSRmTORBcl-2B2M

Genes (7): CCN2, CDC25A, BCL2, TP53, TNF, HDAC4, GSR
Column: molecules-28-04323.pdf-6-Unnamed_1

Paper: PMC10254843
